Gene lists read by software from the paper's tables and supplementary files (Rummagene). Names were converted to human gene symbols, whatever the organism studied; row order is not kept.

Genes (9): AKT1 BCL2 FLT1 GAPDH JAK2 KDR PARP1 STAT3 VEGFA
Column: Table1.XLSX-Sheet1-Table1_Sequence_of_the_primers_used_to_quantify_gene_expression_by_qPCR

Paper: PMC11537858
